Paper: PMC5722553
Gene lists read by software from the paper's tables and supplementary files (Rummagene). Names were converted to human gene symbols, whatever the organism studied; row order is not kept.

Column: oncotarget-08-97165.nxml--Gene_symbol
Caption: a total of 286956 interactions were observed with the various miRNAs in the identified 6**1**  Potential miRNA (muscle development-related miRNAs) targets of circRNAsRAD51CYME1L1C7SEMA7ATTNMYH7
Genes (6): C7, MYH7, RAD51C, SEMA7A, TTN, YME1L1
